Paper: PMC4331094
Source: Rummagene, which extracts columns of genes from supplementary tables. Genes are given as human symbols even where the study used another organism, and not in the table's order.

Column: pone.0117862.s010.docx-0-Gene; pone.0117862.s011.docx-0-Unnamed_0
Caption: T residue adjacent to a downstream tRNA gene, e.g., COII, COIII, ND3 and ND5 (**S5 Table**)  Start and stop codons of protein-coding genes in Peirates mitochondrial genomes.(DOCX)  Click here for additional data file
Genes (12): MT-ATP6, MT-ATP8, MT-CO1, MT-CO2, MT-CO3, MT-ND1, MT-ND2, MT-ND3, MT-ND4, MT-ND4L, MT-ND5, MT-ND6
